Paper: PMC11402385
Source: Rummagene, which extracts columns of genes from supplementary tables. Genes are given as human symbols even where the study used another organism, and not in the table's order.

Column: main.nxml-Table_2-Genes
Genes (5): FFAR1, FFAR2, FFAR3, MUC1, MUC2
